Gene lists read by software from the paper's tables and supplementary files (Rummagene). Names were converted to human gene symbols, whatever the organism studied; row order is not kept.

Genes (5): TNMD, IFIH1, NOX1, PTPN22, RGS6
Column: 40618_2018_Article_910.nxml--Gene_or_region

Paper: PMC6244553
